Paper: PMC12078260
Source: Rummagene, which extracts columns of genes from supplementary tables. Genes are given as human symbols even where the study used another organism, and not in the table's order.

Column: DataSheet2.docx-3-Ferroptosis_Suppressor
Genes (24): AIFM2 AKR1C1 AKR1C2 AKR1C3 ATF4 CBS CDH1 FTH1 FTMT FXN GPX4 HMOX1 HSF1 HSPA5 LCN2 MTOR NFE2L2 NQO1 PLA2G6 SCD SLC40A1 SLC7A11 SQSTM1 STAT3
